Paper: PMC5945826 (part 3 of 3)
Source: Rummagene, which extracts columns of genes from supplementary tables. Genes are given as human symbols even where the study used another organism, and not in the table's order.

Column: 41419_2018_616_MOESM1_ESM.xlsx-predicted_by_miRWalk-Predicted_by_miRWalk_n_2363
Caption: miRWalk were employed to identify potential miR-3662 target genes (Fig. 5a and Supplementary Table **1**)  Supplementary Table 1
Genes (2346): A2ML1, AASS, ABCA10, ABCA13, ABCA9, ABCC5, ABCC9, ABCD2, ABCF3, ABHD10, ABHD13, ABHD14A, ABHD2, ABI2, ABLIM3, ACAP2, ACAT1, ACER2, ACIN1, ACSBG1, ACSL3, ACSL6, ACVR2B, ACVRL1, ADAM10, ADAM22, ADAM29, ADAM7, ADAMTS19, ADAMTS2, ADAMTS3, ADAMTS6, ADAMTSL4, ADAR, ADARB2, ADCY1, ADCY7, ADCY8, ADGRE2, ADGRE3, ADGRL2, ADGRV1, ADI1, ADIPOQ, ADO, ADRB1, AFF2, AFF4, AFG2B, AGAP1, AGFG2, AGPAT4, AHCYL2, AHNAK2, AHR, AIF1L, AIG1, AJAP1, AKAP13, AKAP6, AKAP8, AKR1D1, AKR7A2, ALDH18A1, ALDH1L1, ALDH1L2, ALG1, ALG10B, ALG3, ALG8, ALG9, ALMS1, ALOX12B, ALPK3, AMIGO1, AMOT, AMPD2, AMZ2, ANGPT2, ANK1, ANK2, ANK3, ANKH, ANKHD1, ANKRD10, ANKRD12, ANKRD13B, ANKRD17, ANKRD36, ANKRD36B, ANKRD42, ANLN, ANO8, ANOS1, ANP32E, ANTXR1, AOC3, AOPEP, AOX1, AP5B1, APAF1, APC, APOB, APOL3, AQR, ARF6, ARFGEF2, ARFGEF3, ARFIP2, ARHGAP18, ARHGAP20, ARHGAP21, ARHGAP26, ARHGAP28, ARHGAP31, ARHGAP32, ARHGAP42, ARHGAP45, ARHGAP5, ARHGAP6, ARHGEF11, ARHGEF18, ARHGEF28, ARHGEF3, ARHGEF6, ARHGEF9, ARID1B, ARID4B, ARMC2, ARMC8, ARNT2, ASB2, ASB4, ASCC2, ASCC3, ASH1L, ASIC2, ASL, ASPH, ASPHD2, ASPM, ASXL1, ATF7, ATF7IP, ATG4A, ATG7, ATM, ATP1B3, ATP2A2, ATP2A3, ATP2B2, ATP2C1, ATP5F1C, ATP5MC3, ATP6V1A, ATP8A1, ATP8A2, ATP8B2, ATP8B3, ATPSCKMT, ATR, ATRX, ATXN1, AUP1, AUTS2, AXDND1, B3GALNT1, BAALC, BACH1, BAG1, BAIAP3, BANP, BAZ2A, BBS4, BBS7, BCAR3, BCAS3, BCKDHB, BCKDK, BCL11A, BCL2L11, BCL6B, BCL7C, BCO1, BCORL1, BDP1, BECN2, BEND2, BEND3, BEND4, BICD1, BICDL1, BICRA, BIRC3, BLOC1S6, BLTP1, BMPER, BNC1, BNC2, BPTF, BRD4, BRINP1, BRWD1, BSN, BTBD18, BTBD9, BTN3A2, BTNL8, C15orf40, C17orf58, C18orf32, C1GALT1, C1QBP, C1QL1, C1QTNF1, C1QTNF7, C1orf159, C1orf216, C2CD4A, C2orf69, C2orf72, C3orf52, C4BPB, C5orf24, C6, C6orf58, C6orf89, C9orf40, C9orf72, CA5A, CA5B, CAAP1, CACHD1, CACNA1B, CACNA1C, CACNA1H, CACNA1I, CACNA1S, CACNG8, CACUL1, CADM1, CALHM1, CALML4, CALN1, CAMK1, CAMK1G, CAMSAP1, CAMSAP3, CAPN3, CAPN5, CAPN6, CARD11, CARNS1, CASC3, CASP8AP2, CAST, CATSPERB, CATSPERE, CBFA2T2, CBFA2T3, CC2D2A, CCDC116, CCDC117, CCDC122, CCDC136, CCDC138, CCDC142, CCDC157, CCDC25, CCDC27, CCDC50, CCDC68, CCDC69, CCDC71L, CCDC73, CCDC93, CCL22, CCNB1IP1, CCNG2, CCNT1, CCNT2, CCNY, CCP110, CCPG1, CCT4, CCT6A, CD101, CD151, CD163L1, CD164, CD209, CD22, CD300LB, CD320, CD36, CD44, CD58, CD83, CD84, CDC37L1, CDC42EP3, CDC42SE2, CDC45, CDC73, CDH11, CDH12, CDH19, CDH2, CDH23, CDH4, CDH6, CDKL2, CDKN2B, CDS2, CDY1, CDY1B, CELF3, CELF4, CELSR2, CELSR3, CENPF, CEP104, CEP19, CEP41, CEP55, CEP63, CEP76, CEP85, CERKL, CFAP46, CFAP47, CFAP57, CFAP65, CFAP69, CFLAR, CGNL1, CHAMP1, CHD3, CHEK1, CHERP, CHIC1, CHMP1B, CHN2, CHPF2, CHRNE, CHST15, CHURC1, CKAP2, CKAP2L, CKAP4, CLCC1, CLCN3, CLCN7, CLDN1, CLDN12, CLDN16, CLDN23, CLDN8, CLDND1, CLEC16A, CLEC18A, CLIC5, CLIP1, CLK1, CLK4, CLSPN, CLSTN3, CLTC, CLUH, CMTR2, CMYA5, CNDP2, CNGA1, CNKSR2, CNOT1, CNOT11, CNOT2, CNOT4, CNOT6, CNOT9, CNP, CNR1, CNTN1, CNTNAP1, CNTNAP3, CNTNAP3B, CNTNAP5, COA1, COBLL1, COG1, COG3, COL19A1, COL1A2, COL25A1, COL27A1, COL4A5, COL6A5, COL7A1, COL8A2, COLGALT2, COP1, COPS2, COPS6, COPS9, COQ4, CORIN, CPA1, CPB2, CPD, CPLANE1, CPNE8, CPPED1, CPSF2, CR1, CRB1, CREB3L2, CREBL2, CREBRF, CREBZF, CROCC, CROT, CRTAC1, CRX, CS, CSGALNACT2, CSMD1, CSMD2, CSN2, CSPG4, CSRNP3, CST3, CTDSPL, CTDSPL2, CTNNB1, CTSC, CTSD, CTSS, CUL9, CUX1, CUX2, CWH43, CX3CR1, CXCR2, CXXC4, CYBRD1, CYLD, CYP1B1, CYP24A1, CYP2C8, CYP2C9, CYP51A1, CYP8B1, DAAM2, DAB2, DAGLA, DAP3, DAPK3, DCAF10, DCAF16, DCAF5, DCAF6, DCANP1, DCC, DCLK2, DCST1, DCUN1D3, DCUN1D5, DDR2, DDX52, DDX59, DDX6, DDX60, DEFB107A, DEFB107B, DELE1, DENND1A, DENND1B, DENND5A, DENND6A, DEPDC5, DERL2, DERL3, DES, DGCR8, DGKD, DGKE, DGKH, DGKK, DGKQ, DHFR2, DHRS12, DHX15, DHX16, DHX40, DICER1, DIDO1, DIO2, DIP2A, DIP2B, DIP2C, DIPK2A, DISC1, DISP1, DKK2, DKK4, DLEC1, DLG2, DLG3, DLG5, DMBT1, DMD, DMRT1, DMXL2, DNAAF9, DNAH14, DNAH2, DNAH3, DNAH5, DNAH6, DNAH8, DNAJB2, DNAJC13, DNAJC15, DNAJC18, DNAJC19, DNAJC24, DNAJC5, DNAJC7, DNASE1L1, DNER, DNHD1, DNMBP, DOCK11, DOCK2, DOCK6, DOK4, DPP4, DPP6, DPP8, DPY19L1, DPY19L3, DR1, DRC11, DRC8, DSC3, DSCAML1, DSG4, DSN1, DST, DUOX1, DUSP19, DUSP6, DVL3, DYM, DYNC1H1, E2F3, EAF1, ECD, ECPAS, EDNRA, EDNRB, EEF2K, EEF2KMT, EEIG2, EFCAB11, EFCAB12, EFCAB14, EFCAB7, EFHC1, EFHD1, EFR3B, EHBP1, EHD1, EHMT1, EIF2D, EIF2S1, EIF4G1, EIF5B, ELAPOR2, ELAVL2, ELF1, ELK4, ELMOD1, ELMOD3, EMILIN3, EML6, EMP2, EMSY, ENOX2, EOMES, EPB41, EPB41L2, EPB41L5, EPG5, EPHA10, EPHA5, EPHB3, EPN3, ERBIN, ERMN, ERMP1, ERRFI1, ESPL1, ESR1, ESRP2, ESRRG, EVA1C, EVC, EVI5, EXPH5, EXTL3, EYA3, EYA4, EYS, F2, F2R, F2RL2, F8, F8A1, FAM110C, FAM120A, FAM135A, FAM135B, FAM149B1, FAM156A, FAM169A, FAM171B, FAM180A, FAM186A, FAM227A, FAM47E, FAM81A, FAM86B1, FAM86B2, FAN1, FARSA, FAT2, FAT3, FAT4, FBN1, FBN2, FBN3, FBRSL1, FBXL17, FBXO3, FBXO4, FBXO40, FBXO7, FBXO8, FCGBP, FCGR1A, FCRL4, FCRLB, FEM1A, FEM1B, FER1L5, FES, FGD4, FGD5, FGD6, FGF5, FGFR1, FGL2, FHIP1A, FHIP1B, FHL2, FHOD1, FKTN, FLRT3, FLVCR1, FMO2, FMO3, FN1, FNBP1, FNBP4, FNDC5, FOXD2, FOXD4L3, FOXD4L6, FOXJ3, FOXM1, FOXN3, FOXO3, FOXO4, FOXP1, FOXP3, FRAS1, FREM1, FREM2, FRG2, FRMD4A, FRMPD1, FRMPD2, FRS2, FRS3, FRYL, FSCB, FSIP2, FSTL5, FUBP3, FXR1, FZD3, FZD7, FZD9, G2E3, G6PC1, GAB1, GABPA, GABRA4, GABRB3, GABRG1, GAD1, GAD2, GAGE1, GALK2, GALNT17, GALNT2, GALNT5, GALNT6, GAPDHS, GARIN1A, GARRE1, GAS2L3, GASK1B, GBP2, GCFC2, GCG, GCH1, GCM1, GCN1, GCNT1, GCOM1, GDE1, GEM, GEN1, GFRA1, GFRA2, GHR, GID4, GIPC2, GJA3, GJB4, GKAP1, GLCE, GLE1, GLIPR1, GLIPR1L2, GLIS3, GLRB, GLT8D2, GLUL, GMIP, GNAI2, GNAI3, GNAO1, GNAS, GNB4, GNE, GNG4, GNL3L, GNPNAT1, GNRHR, GOLGA3, GOLGA4, GOLGA6C, GOLGA6L2, GON4L, GPAT2, GPATCH2L, GPER1, GPN3, GPR119, GPR12, GPR137, GPR155, GPR160, GPR173, GPR18, GPR180, GPR20, GPR37, GPRC5A, GRB10, GREB1L, GREM1, GRIA2, GRIK2, GRIK4, GRIK5, GRIN2A, GRIP1, GRIP2, GRM8, GRP, GSG1L, GSTA4, GTF2A1, GTF3C1, GTPBP10, GUCY1A1, H6PD, HADHA, HAO1, HCCS, HCFC2, HCN1, HCN4, HCRTR1, HDAC4, HDLBP, HDX, HEATR5A, HECTD1, HECTD4, HECW1, HEG1, HELZ, HERC5, HGSNAT, HHAT, HIBADH, HIF1A, HIP1, HIPK1, HIPK2, HIPK3, HIRA, HIVEP3, HLA-DPB1, HLCS, HMCN2, HMG20A, HMGCR, HMGCS1, HNRNPA0, HNRNPC, HNRNPH2, HNRNPK, HNRNPR, HOOK1, HOOK3, HOXA13, HOXA9, HOXB6, HPRT1, HSD17B4, HSD17B7, HSFY1, HSFY2, HSP90B1, HSPA12A, HSPBP1, HSPE1, HSPG2, HSPH1, HTATIP2, HTR2C, HTR4, HTR5A, HTRA1, HUWE1, HYCC1, ICA1L, ICE1, ICE2, ICMT, IDE, IDH3A, IDH3B, IFIT2, IFNA21, IFNAR1, IFT172, IFT52, IFT56, IFT70A, IGF1, IGSF3, IKZF1, IKZF4, IL12RB2, IL13, IL17RD, IL18, IL1B, IL1R1, IL1R2, IL21R, IL23R, IL31RA, IL4, IL6R, IL6ST, IL7, IL9, IL9R, ILDR2, INO80, INPP5B, INSIG2, INSR, INSYN1, INTS1, INTS10, INTS13, INTS14, INTS2, INTS3, INTS5, INTS7, IPO13, IPO9, IQSEC2, IRAG1, IRAK1, IRAK3, IRGQ, ITCH, ITGAL, ITGB7, ITGB8, ITGBL1, ITPR1, ITPR3, ITPRIP, JADE1, JARID2, JMJD1C, JPH4, KANK1, KAT6B, KAT7, KATNAL1, KATNBL1, KBTBD3, KCNB1, KCNG4, KCNH5, KCNJ11, KCNJ13, KCNK6, KCNMA1, KCNN4, KCNQ1, KCTD16, KCTD5, KDM4D, KDM5A, KDM6A, KDM6B, KHNYN, KIAA0040, KIAA0232, KIAA0319L, KIAA0408, KIAA0930, KIAA1217, KIAA1671, KIAA1958, KIAA2012, KICS2, KIF13A, KIF16B, KIF17, KIF1B, KIF21B, KIF22, KIF23, KIF26A, KIF3B, KIF6, KIRREL1, KLF10, KLF7, KLF8, KLHDC3, KLHL11, KLHL14, KLHL17, KLHL20, KLHL28, KLHL29, KLHL3, KLHL31, KLHL8, KLLN, KMT2A, KNTC1, KPNA1, KRAS, KRI1, KRIT1, KRR1, KRT74, KSR1, KSR2, L2HGDH, LAMB2, LAMP3, LAPTM4A, LARP1, LARP6, LASP1, LCLAT1, LCORL, LETM1, LGALS3BP, LGALS8, LGALSL, LGI3, LGR5, LHCGR, LIG1, LILRA1, LIMCH1, LIN9, LINGO2, LIPC, LIPF, LIPT2, LIX1L, LMAN1, LMBRD1, LMLN, LMNTD2, LMO7, LMOD1, LMTK2, LNPK, LOC102724023, LOX, LOXHD1, LPAR4, LPAR6, LPGAT1, LPIN2, LPP, LRBA, LRCH3, LRGUK, LRIG1, LRIG3, LRP1B, LRP2BP, LRP6, LRRC15, LRRC27, LRRC3, LRRC37A, LRRC37A2, LRRC49, LRRC58, LRRC8A, LRRC8B, LRRC8D, LRRD1, LRRFIP2, LRRTM3, LRTM1, LRTM3, LRTOMT, LSM12, LSM14B, LSM8, LSR, LTBP3, LURAP1L, LVRN, LYPLA1, LYRM1, LYSMD4, LYZL6, MACF1, MACROD2, MAEL, MAGEA12, MALRD1, MAML2, MAML3, MAP1A, MAP2, MAP2K6, MAP3K1, MAP3K19, MAP3K2, MAP3K20, MAP3K9, MAPK10, MAPK1IP1L, MAPK8IP1, MAPKAPK3, MASP1, MAST2, MAST4, MATCAP2, MATN1, MATN3, MAU2, MBNL3, MBP, MCCC2, MCF2L, MCM5, MCM8, MCMDC2, MCTP2, MDFIC, MDM2, MDM4, ME1, ME2, MECP2, MED12, MED17, MED23, MEF2A, MEGF11, METTL15, METTL6, METTL8, MFAP3, MFAP5, MFF, MFSD6, MFSD8, MGAT2, MGRN1, MIA3, MICAL2, MID1, MIGA1, MINDY2, MINDY3, MKI67, MKKS, MKRN1, MKS1, MLPH, MLST8, MMAA, MMACHC, MMD2, MMP28, MMRN1, MMRN2, MNT, MOB1B, MOCS2, MON2, MORC4, MOV10, MPP1, MRE11, MRFAP1L1, MRGPRX2, MRGPRX3, MROH1, MRPL2, MRPL44, MRTFA, MS4A12, MS4A7, MSL2, MST1R, MSTO1, MTCL1, MTCL2, MTDH, MTF1, MTFMT, MTMR12, MTMR4, MTO1, MTOR, MTPAP, MTRES1, MTSS2, MTUS1, MTX3, MUC12, MUC15, MUC16, MUC17, MUC22, MUC3A, MUC5B, MX1, MXRA5, MYBL1, MYBPC3, MYH15, MYH3, MYH9, MYLK3, MYO10, MYO1F, MYO5A, MYO5C, MYO7A, MYO7B, MYOM1, MYORG, MYT1, NAA30, NAA50, NAAA, NABP1, NADK, NADSYN1, NAIP, NALCN, NAMPT, NAPEPLD, NAV3, NBEAL1, NCAM2, NCAPG2, NCBP3, NCDN, NCOA1, NCOA2, NCOR1, NCSTN, NDRG3, NDST2, NDST3, NDUFA11, NDUFS2, NEB, NECTIN1, NEK10, NEK9, NEMP1, NES, NEU3, NEUROD1, NEUROG1, NEXN, NFASC, NFATC1, NFATC2, NFIB, NFIX, NFKB2, NFX1, NFYA, NFYC, NHLRC1, NHLRC2, NHS, NIN, NISCH, NKD1, NKIRAS2, NKX3-1, NLGN1, NLGN4X, NOD2, NOL4L, NOP9, NOS1, NOTCH3, NOVA1, NOX4, NPAP1, NPAT, NPC1, NPFFR2, NPY1R, NR2C1, NR2F2, NR3C2, NR4A3, NR5A2, NRAS, NRBF2, NRG2, NRG3, NRG4, NRL, NRXN1, NSD2, NSF, NSL1, NSUN2, NT5C1B, NTRK2, NUAK1, NUDT12, NUDT15, NUFIP2, NUP153, NWD2, NXNL1, NXPE1, NXPE2, NXPH3, NXT2, NYNRIN, OAS2, ODAD3, ODF2L, OGDHL, OGFOD2, OGFOD3, OLA1, ONECUT2, OPA1, OPALIN, OPRM1, OR10G4, OR10G7, OR10G8, OR10G9, OR11H6, OR2AT4, OR2K2, OR2M4, OR4K14, OR4N5, OR51Q1, OR52N2, OR6A2, OR6C68, OR6C75, OR6K2, OR8A1, OR9Q1, ORAI3, OSBPL8, OSGIN2, OSTM1, OTOF, OTOGL, OTUD3, OTULIN, P2RX3, P2RX6, P2RX7, P4HA3, PACSIN1, PAFAH1B2, PAFAH2, PAG1, PAK6, PALM2AKAP2, PAPOLA, PAQR3, PAQR7, PARD3B, PARG, PARN, PARP1, PARP8, PARS2, PARVG, PAX1, PAX2, PAX6, PBX1, PCDH1, PCDH10, PCDH15, PCDH18, PCDH20, PCDH7, PCDH9, PCDHA1, PCDHA10, PCDHA11, PCDHA13, PCDHA2, PCDHA3, PCDHA5, PCDHA6, PCDHA9, PCDHAC2, PCDHB4, PCDHB6, PCDHGA3, PCDHGA4, PCDHGA9, PCDHGB7, PCF11, PCGF3, PCLO, PCMTD2, PCNX1, PCOLCE2, PCSK1, PCSK2, PCSK5, PCSK7, PDCD1LG2, PDE11A, PDE12, PDE3B, PDE4B, PDE4C, PDE6A, PDE6B, PDE7B, PDGFRB, PDIA3, PDK1, PDLIM5, PDPK1, PDZD8, PELI1, PER1, PER2, PEX11B, PEX11G, PEX5, PFKFB2, PGBD1, PGK1, PGM1, PGR, PGRMC1, PHACTR1, PHACTR2, PHACTR4, PHAX, PHF12, PHF13, PHF14, PHF20, PHF21A, PHF5A, PHIP, PHKA1, PHKA2, PHKG2, PI15, PI4KA, PIAS2, PIGX, PIK3C2A, PIK3CB, PIK3R3, PIKFYVE, PIP4K2A, PIP4K2C, PITHD1, PITPNA, PITPNM1, PITPNM2, PIWIL4, PKHD1L1, PKIA, PKIB, PKP4, PLA2G3, PLAGL1, PLAT, PLAU, PLCG2, PLCL1, PLCXD1, PLCXD3, PLD4, PLEKHA1, PLEKHA8, PLEKHG1, PLEKHG4B, PLEKHH1, PLN, PLPPR4, PLSCR4, PLXDC2, PLXNA2, PLXNA4, PLXNB3, PLXNC1, PLXND1, PMFBP1, PMP2, PNLDC1, PNPLA4, POC1B, POF1B, POFUT2, POFUT4, POLA1, POLG, POLL, POLN, POLQ, POLR1F, POLR2M, POLR3A, POLR3E, POLR3H, POMT1, POMT2, PON2, POTEF, POU2F1, POU2F2, PPARGC1A, PPEF2, PPIL2, PPIL6, PPIP5K1, PPM1L, PPM1N, PPME1, PPP1R12B, PPP1R3A, PPP1R3B, PPP2R2C, PPP2R2D, PPP3R2, PPP4R3B, PPP6R3, PPTC7, PRAMEF1, PRDM2, PRDM4, PRDX3, PRICKLE1, PRICKLE2, PRKCE, PRKD3, PRKDC, PRLR, PROX1, PRR5L, PRRC1, PRRC2A, PRRX1, PRSS12, PRSS16, PRSS53, PRTG, PRXL2B, PRXL2C, PSD3, PSD4, PSMA1, PSMA5, PSMB2, PSMC4, PSMD13, PSME3, PSME4, PSMF1, PSORS1C1, PTAR1, PTBP1, PTBP3, PTGER2, PTGER3, PTPN1, PTPN11, PTPN13, PTPN14, PTPN2, PTPN21, PTPN23, PTPN4, PTPRD, PTPRG, PTPRM, PTPRN, PTPRO, PTPRS, PTPRT, PTTG1IP, PURB, PYCR3, PYGO1, QKI, QPCTL, QRICH2, QTGAL, QTRT2, R3HCC1, R3HDM2, RAB10, RAB29, RAB2A, RAB30, RAB3B, RAB3GAP2, RABEP2, RABGAP1L, RABL2B, RABL3, RAD1, RAD50, RAD54L2, RAI14, RALGAPA1, RANBP10, RANBP3L, RAP1GAP, RAP2A, RAP2B, RARS2, RASA1, RASA4, RASA4B, RASGRP1, RASSF4, RASSF8, RBAK, RBBP5, RBFOX1, RBL1, RBM10, RBM12B, RBM14, RBM33, RBM48, RBMS3, RBP3, RBPJ, RBSN, RCAN3, RCN3, REEP3, REEP5, RFC3, RFK, RFPL4A, RFX2, RFX3, RFX7, RGS8, RGS9BP, RHBDD1, RHCG, RHOH, RIC1, RIF1, RILPL1, RIMS1, RIMS3, RLIM, RMC1, RMDN3, RNF103, RNF111, RNF125, RNF141, RNF144A, RNF149, RNF150, RNF157, RNF169, RNF170, RNF180, RNF181, RNF19B, RNF20, RNF213, RNF214, RNF38, RNF7, RNLS, RNMT, ROBO1, ROBO2, ROS1, RPAIN, RPAP1, RPGRIP1, RPIA, RPL10, RPL17-C18orf32, RPRD2, RPS6KA3, RPS6KA4, RPS6KA6, RRAS2, RREB1, RRP15, RRP36, RSBN1, RSPO3, RSU1, RTKN2, RTL3, RTN3, RTN4, RUBCN, RUFY3, RUNX1, RXFP1, RXRA, RYR2, S100A7A, S1PR1, S1PR3, SACM1L, SACS, SAMD4A, SAMD4B, SAP30L, SATB1, SATB2, SAXO2, SAXO6, SBF2, SC5D, SCAMP5, SCARA3, SCN1A, SCN5A, SCNN1A, SDHAF4, SDK1, SDR16C5, SEC14L2, SEC16B, SEC31B, SEC62, SEL1L, SELENOI, SELP, SEMA3A, SEMA3D, SEMA3G, SEMA4A, SEMA4F, SENP1, SENP7, SERPINA3, SERPINB6, SERPINB9, SESTD1, SETBP1, SETD5, SEZ6L, SFI1, SFMBT1, SFXN2, SGCD, SGCZ, SGIP1, SGK1, SGMS1, SGMS2, SGSM1, SGSM2, SH2D5, SH3GL3, SH3KBP1, SH3PXD2A, SH3PXD2B, SH3TC2, SHB, SHC1, SHC3, SHISA6, SHISA9, SHOX2, SHROOM3, SIGLEC1, SIK1, SIK3, SIKE1, SIN3A, SIPA1L1, SIRT2, SIRT3, SKI, SKOR2, SLAIN2, SLC10A2, SLC10A3, SLC12A2, SLC12A6, SLC15A1, SLC15A5, SLC16A14, SLC16A7, SLC19A1, SLC1A6, SLC22A10, SLC22A15, SLC22A16, SLC22A9, SLC24A1, SLC25A13, SLC25A25, SLC25A38, SLC25A5, SLC25A53, SLC25A6, SLC26A4, SLC28A2, SLC29A1, SLC2A10, SLC2A13, SLC2A4, SLC30A6, SLC30A7, SLC31A1, SLC33A1, SLC35B4, SLC35C1, SLC35F4, SLC35G2, SLC35G3, SLC36A1, SLC36A2, SLC36A4, SLC37A3, SLC38A1, SLC39A1, SLC39A10, SLC39A14, SLC39A3, SLC39A6, SLC41A3, SLC44A1, SLC44A3, SLC45A4, SLC49A3, SLC4A1, SLC4A7, SLC4A8, SLC5A2, SLC5A3, SLC5A6, SLC6A1, SLC6A6, SLC7A14, SLC7A3, SLC7A7, SLC9A4, SLC9A7, SLC9D1, SLCO4A1, SLF1, SLFN11, SLFN13, SLIT2, SLK, SLMAP, SMAD2, SMAD9, SMAGP, SMARCA4, SMARCD3, SMC1B, SMIM12, SMIM15, SNAPC4, SNCAIP, SNED1, SNPH, SNRNP200, SNRNP48, SNRPD3, SNTB2, SNX1, SNX14, SNX24, SNX29, SNX30, SNX31, SNX33, SOCS2, SOCS4, SON, SORBS1, SORBS2, SORCS1, SORCS3, SORL1, SORT1, SOS2, SOX5, SP100, SP2, SPAG1, SPATA17, SPATC1L, SPATS2, SPECC1, SPEF2, SPEG, SPEN, SPG11, SPHK2, SPIN1, SPON1, SPOPL, SPRING1, SPTA1, SPTBN2, SPTY2D1, SRC, SRCAP, SRD5A1, SRGAP2, SRGAP2C, SRGAP3, SRMS, SRRM4, SRSF10, SS18L1, SSR1, SSR3, ST14, ST3GAL4, ST6GALNAC6, ST8SIA1, ST8SIA3, STAMBP, STAMBPL1, STARD10, STARD7, STC1, STC2, STEAP2, STK24, STK3, STK35, STON2, STRBP, STT3A, STX11, STX3, STXBP5, SUCLA2, SUCO, SUDS3, SULF1, SUOX, SUPT4H1, SUSD6, SUZ12, SV2C, SVOP, SYN2, SYNC, SYNE2, SYNGAP1, SYNJ1, SYNJ2, SYNPO2, SYPL1, SYT2, SYT7, SZT2, TAB3, TAF5L, TANC1, TANC2, TARDBP, TASOR, TASOR2, TASP1, TBC1D16, TBC1D23, TBC1D2B, TBL1XR1, TBX15, TBX19, TBX2, TBXAS1, TCAF2, TCF20, TCF25, TCF7, TCHP, TCOF1, TCP11X2, TDP1, TDRD12, TDRD5, TDRD6, TEAD1, TEK, TENM3, TENT4B, TEP1, TET1, TET2, TFAP2C, TFCP2L1, TFEC, TFR2, THAP2, THAP7, THSD4, THSD7A, TIAM1, TICAM2, TICRR, TIGD7, TIPRL, TJAP1, TJP1, TLCD3A, TLCD3B, TLCD4, TLCD4-RWDD3, TLE4, TLN1, TLR10, TLR8, TM4SF18, TM4SF20, TMCC2, TMED3, TMED7-TICAM2, TMEM117, TMEM120B, TMEM132E, TMEM147, TMEM14B, TMEM165, TMEM171, TMEM177, TMEM178B, TMEM184A, TMEM196, TMEM229B, TMEM237, TMEM245, TMEM25, TMEM260, TMEM263, TMEM266, TMEM267, TMEM268, TMEM273, TMEM35A, TMEM38B, TMEM39A, TMEM41B, TMEM43, TMEM50B, TMEM64, TMEM87B, TMF1, TMOD2, TMPRSS13, TMPRSS6, TMTC2, TMX1, TMX3, TNC, TNFRSF11A, TNFSF10, TNFSF15, TNPO1, TNPO2, TNR, TNRC18, TNS4, TOMM20, TOP2A, TP53BP1, TP63, TPBG, TPD52, TPK1, TPM3, TPT1, TPTEP2-CSNK1E, TRAF3, TRAM1L1, TRANK1, TRAPPC10, TRAPPC2, TRIM2, TRIM32, TRIM33, TRIM37, TRIM41, TRIM44, TRIM58, TRIM59, TRIM66, TRIM67, TRIM7, TRIM71, TRIP12, TRO, TRPC1, TRPM7, TRPV2, TRRAP, TSPAN2, TSPYL4, TSSK1B, TTBK1, TTC21B, TTC23, TTC9C, TTF2, TTLL11, TTLL4, TTN, TUBA8, TUBB1, TUBD1, TUBGCP3, TUBGCP6, TUT4, TVP23A, TVP23C, TXN2, TXNDC12, UAP1L1, UBE2D3, UBE2D4, UBE2G1, UBE2G2, UBE2J1, UBE2QL1, UBE2R2, UBE2U, UBE2W, UBE4A, UBFD1, UBL3, UBN2, UBQLN2, UBR1, UBR2, UBR3, UBR4, UBXN10, UBXN2B, UBXN8, UGGT2, UGT1A6, UGT1A9, UGT2A2, UGT3A2, UHMK1, ULK4, UMAD1, UNC119B, UNC13B, UNC45B, UNC5B, UNC5D, UNC80, URB2, URGCP, URM1, USP13, USP18, USP32, USP34, USP42, USP44, USP46, USP49, USP9X, UTP20, UTRN, VAMP2, VANGL1, VAPA, VCAM1, VCAN, VCP, VEGFA, VEZF1, VGLL3, VGLL4, VIPAS39, VIPR2, VIT, VKORC1L1, VMAC, VPREB3, VPS13A, VPS33A, VPS53, VPS8, VWA2, WDCP, WDFY2, WDFY3, WDFY4, WDHD1, WDR26, WDR33, WDR36, WDR41, WDR45, WDR55, WDR64, WDR70, WDSUB1, WFDC1, WFIKKN2, WFS1, WHRN, WIPF1, WIPF2, WIPF3, WNK1, WNK3, WNT10A, WNT16, WNT3, WNT3A, WWC2, WWP1, XIAP, XIRP2, XKR6, XKR8, XKR9, XPNPEP3, XPO6, YAF2, YAP1, YES1, YIPF6, YLPM1, YTHDC2, YWHAB, YWHAE, YY1AP1, ZBBX, ZBTB1, ZBTB10, ZBTB20, ZBTB24, ZBTB37, ZBTB42, ZBTB8A, ZC3H12C, ZC3H14, ZCCHC14, ZDHHC13, ZDHHC17, ZDHHC21, ZDHHC23, ZDHHC3, ZEB2, ZFHX2, ZFHX3, ZFHX4, ZFP3, ZFPM2, ZFR, ZFX, ZFYVE9, ZGRF1, ZHX3, ZKSCAN1, ZKSCAN2, ZMAT5, ZMYM1, ZMYM4, ZNF10, ZNF112, ZNF114, ZNF133, ZNF142, ZNF165, ZNF195, ZNF197, ZNF20, ZNF208, ZNF213, ZNF235, ZNF236, ZNF248, ZNF25, ZNF250, ZNF268, ZNF277, ZNF280C, ZNF286A, ZNF318, ZNF337, ZNF33B, ZNF362, ZNF365, ZNF367, ZNF37A, ZNF41, ZNF415, ZNF423, ZNF425, ZNF44, ZNF445, ZNF451, ZNF460, ZNF462, ZNF497, ZNF501, ZNF502, ZNF516, ZNF518A, ZNF518B, ZNF519, ZNF541, ZNF549, ZNF550, ZNF554, ZNF555, ZNF559, ZNF569, ZNF577, ZNF585A, ZNF585B, ZNF597, ZNF607, ZNF609, ZNF621, ZNF630, ZNF649, ZNF654, ZNF670, ZNF681, ZNF687, ZNF696, ZNF699, ZNF701, ZNF704, ZNF706, ZNF709, ZNF716, ZNF736, ZNF740, ZNF765, ZNF778, ZNF780B, ZNF804A, ZNF805, ZNF814, ZNF831, ZNF846, ZNF852, ZNG1E, ZRANB3, ZSCAN16, ZSWIM8, ZYG11A, ZZEF1
